Paper: PMC11214160
Gene lists read by software from the paper's tables and supplementary files (Rummagene). Names were converted to human gene symbols, whatever the organism studied; row order is not kept.

Column: baae053.nxml-Table_1-Unnamed_0
Genes (18): ABCB11, ABCC3, ABCC4, ABCG2, SLC10A1, SLC10A2, SLC15A1, SLC15A2, SLC22A4, SLC22A5, SLC22A7, SLC22A8, SLC47A1, SLC47A2, SLCO1A2, SLCO1B1, SLCO1B3, SLCO2B1
